Paper: PMC12111605
Source: Rummagene, which extracts columns of genes from supplementary tables. Genes are given as human symbols even where the study used another organism, and not in the table's order.

Column: pone.0324034.s002.xlsx-ROH_Hanwoo-Gene
Genes (23): MLLT10 MEMO1 CTNNA1 MAPKAPK3 PPM1L SLC4A9 ETFA SCAPER POLR3B ETF1 EGR1 RERE NBEAL1 DNM3 EYA1 SIL1 REEP2 PLIN4 KDM3B DOCK3 BCKDHB NIPBL CCDC91

Column: pone.0324034.s002.xlsx-ROH_Angus-Gene
Genes (10): UBE4B MKRN3 EYA1 GRIK3 XKR4 SRM SNRPN LYN TMEM68 NTRK2
